Paper: PMC5557000
Gene lists read by software from the paper's tables and supplementary files (Rummagene). Names were converted to human gene symbols, whatever the organism studied; row order is not kept.

Column: 40425_2017_272_MOESM1_ESM.docx-0-Gene
Genes (166): TNFRSF1B IL2RA PTPA BLVRB RHOC ADAM17 IL2 APAF1 IL1B PLAUR TNFRSF13B TNFRSF1A IL1RN CD40LG LCK ST14 NRAS FCMR IFNG NLRC4 CIITA SPARC PTPRC MSH2 TLR9 E2F1 SCN3A CXCL8 FOS GZMA MIF CASP3 CDKN1A CCL3 PLEK2 HMGB1 CDKN1B CCR7 ITGAL NFATC1 NUCKS1 MCAM XK VEGFA SERPINA1 TNF IL10 SOCS3 BPGM CXCL1 THBS1 HSPA1A PTPRK ALOX5 IL32 IL1R2 SIAH2 RBM5 IL5 LTA IL23A CASP1 DENND2D CCR5 IGF2BP2 TLK2 ELANE TNS1 IRAK3 CDC25A C1QA CXCR3 IL18BP NBEA CCND1 FYN PBX1 HOXA10 IL6 PTGS2 NME4 GYPB GADD45A MMP9 PDE3B CD86 F5 CTSD AXIN2 BRCA1 NAB2 PTEN IL7R GLRX5 MIMS2 EGR1 IL1R1 NEDD9 DPP4 TLR4 CD28 CNKSR2 GYPA TSPAN5 CD80 CXCL10 CD40 LARGE1 CSF2 CCR3 CDK2 MMP12 CD19 ICAM1 CDKN2A SOCS1 ANLN BAD NFKB1 HLA-DRA IRF1 CTLA4 DLC1 TXNRD1 SLC4A1 CCR9 MYC ZBTB10 HMOX1 TMOD1 TGFB1 IFI16 LGALS3 NUDT4 SERPINE1 CD4 MNDA TIMP1 HMGA1 INPP4B PDGFA S100A4 ICOS CDKN2D TP53 S100A6 BAX FOXP3 FCGR2B CHPT1 ERBB2 MAPK14 TLR2 GZMB IL18 CDH1 PLA2G7 CD8A PLXDC2 UBE2C IL15 CCL5 IL12B FASLG ITGA4 NEDD4L

Column: 40425_2017_Article_272.nxml--Gene
Caption: Eight of the genes demonstrated equivalent expression between responders and healthy normal controls (Table **4**)  Relative gene expression of the 15 genes comprising the pre-treatment signature comparing responders in the discovery dataset to healthy volunteers and to non-respondersN = 50Healthy NormalsResponders Equivalent to NormalsITGA4LARGECDK2TIMP1DPP4NRASERBB2NAB2Responders Upregulated Compared to NormalsADAM17RHOCTGFB1CDKN2AResponders Downregulated Compared to NormalsHLADRAMYCMeasurement of Gene Expression Not AvailableICOS
Genes (8): FCMR CD80 CD28 IL7R INPP4B IL18BP IL32 FYN

Column: 40425_2017_Article_272.nxml--15-Gene_Pre-Treatment_Model
Genes (14): DPP4 TGFB1 CDK2 LARGE1 CDKN2A NAB2 NRAS ERBB2 ITGA4 ICOS ADAM17 TIMP1 RHOC MYC
